Source: Rummagene, which extracts columns of genes from supplementary tables. Genes are given as human symbols even where the study used another organism, and not in the table's order.

Genes (6): LOXL4, LOXL1, LOX, LOXL3, GAPDH, LOXL2
Column: v1.xml-Table_1-Gene

Paper: PMC3809843
